Paper: PMC8418749
Gene lists read by software from the paper's tables and supplementary files (Rummagene). Names were converted to human gene symbols, whatever the organism studied; row order is not kept.

Column: 12863_2021_Article_988.nxml--Gene_Name
Caption: is presented in Supplemental Figure 1. The quantile-quantile plot is presented in Supplemental Figure **2**  Top 15 differentially methylated CpG sites associated with preterm birth, InterGENDOC2AFCER1ANQO2GMCL1ZNF532RP4-773 N10.6NDUFAF2VDAC2U2SNORA71DSEMA6ATMEM63CCDO1
Genes (10): ZNF532, NDUFAF2, GMCL1, SEMA6A, VDAC2, FCER1A, NQO2, DOC2A, TMEM63C, CDO1
